Paper: PMC12484353
Gene lists read by software from the paper's tables and supplementary files (Rummagene). Names were converted to human gene symbols, whatever the organism studied; row order is not kept.

Column: 44356_2025_Article_40.nxml-Table_2-Day_7_vs_0_Top_20_DEGs
Genes (19): FCER2 CD79B CD19 TNFRSF17 BLK MS4A2 PTGDR2 POU2AF1 LTF CFD MS4A1 TREM2 CD79A CAMP ICOSLG CX3CR1 ITGB2 MSR1 BLNK

Column: 44356_2025_40_MOESM1_ESM.xlsx-Supplemental_Table_1-Unnamed_1; 44356_2025_40_MOESM3_ESM.xlsx-Supplemental_Table_5-Unnamed_2
Genes (750): LTBR BCL2 SLC11A1 AR KDM5C IL1RAP INPPL1 CPA3 MAP2K1 ITGAM TREM1 MAPKAPK2 CCR10 UBB IL24 STAT2 NKG7 PIK3CA EP300 CD274 IL23R NFKB1 C1QB SLAMF1 CYLD LRP1 IRAK1 FASLG F13A1 IL33R IL18 IL23A CDK4 ITGA2B CCR1 ARG1 MAP2 KIT CREBBP MS4A2 BRCA1 DUSP6 CD63 TNFSF13 NLRP3 HDC ESR2 CCL13 BLNK PIP CEBPA CDKN1A ACVR1 ITK CCL17 TNFRSF13C CD80 TBC1D10B TP53 TNFSF12 IL11RA IL21 CXCR2 MAPK3 PTPRC MCAM STK11IP IDO2 CFI HRAS GBP5 VEGFC FOXA1 NOS2 PDCD1 CD9 BAX NT5E CTSG SERPINB2 AICDA MAP2K4 TOLLIP IFI35 CCL27 EPSTI1 G6PD IL1B SMAD2 CD160 BCR THBS1 CD47 TNFRSF11B ADORA3 ADORA2A HCK NFATC2 ICOS MUC1 CD70 KMT2D HMGCR TNFRSF17 MSR1 CMKLR1 MST1R BIRC5 TRAF2 TLR2 IL3RA C9 NCR3 IL17F EBI3 RPS6 PDPN CLDN1 STAT1 TOX HIF1A EPHA5 TAL1 C7 MEFV CD28 SIGLEC1 HMGB1 SH2D1A IL22RA2 NFATC3 TNFRSF1A TNKS CSF1R ITGB4 HCST DUSP1 IRF5 FLT3LG PDGFRA CCL16 ICAM4 CD53 CCND2 TFRC TLR7 CXCL11 LY9 ICAM3 BCL10 TGFB1 IKBKG IL10 SPP1 CLEC5A TXK TRIB1 IL4R CD84 AMBP GSK3B IL12RB2 ALCAM TERT ITGAE HLA-DRB1 CD180 ANXA1 CR2 MR1 LFNG CCL23 S100A4 PDGFC MET TFEB SYK LTB CNP TNFRSF11A CTSS CCL25 CD36 IL3 LAMP1 IL16 CHUK TYMS HAVCR2 IL19 KRT18 PYCARD THY1 BHLHE40 LIF OAZ1 MAF CASP3 CD1D JAK1 TNFSF8 IL2 PTGER2 TNFSF11 ADGRE5 KRT8 XCR1 COL3A1 BRAF HBEGF IL27 GPI FYN CDKN2A IRF2 IFIT2 CD96 ATM ITGA6 PPBP LCK NFKB2 TREM2 IL32 CKLF CFD MASP1 SMAD3 NR1H3 CXCL14 PIK3CG PRDM1 ICAM2 IL21R PIK3C2G IFNG CISH OLIG2 CD7 SLC16A1 NFATC4 GSK3A IFNAR1 THBD RELA TNFSF4 HAMP NPNT ICOSLG PAX5 CX3CR1 MRC1 MIF AXL VIM SERPING1 PNOC GZMK CD40LG CD99 CXCL8 ANKRD22 BTLA C1R C1QBP PDGFRB NRDE2 GFAP IFIH1 RAG2 NRP1 CEACAM1 LYN NCOR2 IL17RB MAPK11 CCR2 CASP10 NOD2 FGFR3 LTF TSC2 MAP4K2 VEGFA TNFRSF12A B2M IL22 CSF1 POU2F2 SHMT2 SAA1 TANK MYC C2 ITGA5 LTK CCL4 CSF2RB IL18RAP KLRD1 FCGR1A DNAJC14 C6 POLR1G IRF3 TAP1 CCL2 SPIB C4BPA PSMC4 SMARCA4 PDCD1LG2 NINJ2 OSM CD37 CR1L CXCR5 FBXW11 SRC MYD88 CD68 VCAM1 PRKCD JAML TLR9 TLR1 IDH2 IL7 TFE3 CHEK2 ARG2 SOCS1 RIGI TYROBP TRAF3 CD86 LY96 IL15RA CXCR3 CXCR6 IDH1 STK11 FCER2 LCN2 SIGIRR IL17B PTGS2 MAP3K1 MX1 HSD11B1 CLU RELB PTEN CCL7 CD48 MBL2 ATRX CLEC7A LCP1 CX3CL1 IL6ST CD22 HNF1A NUP62 S100A9 IL1R2 SPRY2 ILF3 TRAF1 CYBB EPCAM CXCL13 ITGAX CXCR1 CD2 CD163 IGF2R ITGAV MDM4 TNFRSF8 AIRE CIITA ETS1 PTGER4 C8G IL34 FLT3 DMBT1 CDK1 ATF2 LAIR1 S100A10 TNFRSF9 IL7R JAK3 S100B CALHM6 LAP3 CD4 LY86 CCRL2 TLK2 IFNGR1 IGF1R NCAM1 ERBB3 GZMB TNFSF10 DNMT3A CFP DOK1 TBK1 KRT7 CFB IL1R1 ATG7 TNFSF14 NTRK1 IKBKB RET TP63 CD209 IRF1 EGR1 CCR9 CD200 PLA2G1B IKBKE MAPK8 TYK2 STAT6 ERBB2 MMP9 LTA AKT1 CD79B AKT3 STAT5B TIGIT LBP EGFR S100A12 IL22RA1 TBP S100A8 IL17A CCL14 CD83 CRP SOX10 CD38 CCL5 BATF SDC4 PIN1 KRT14 CD59 MERTK JAM3 CD5 ISG15 ERBB4 POLR2A SF3A1 TNFSF18 ERCC3 TLR6 BST2 CYFIP2 IL13 TGFB2 GZMA CCND1 PLAUR CD1B CCL19 CXCL16 MAPK1 SELL CCR6 CARD11 CTSH CCL20 IL10RA ATG12 PTK2 CCR3 LGALS3 CH25H CCR4 IL31RA CD81 ELANE IL12A TNFSF15 MAP3K7 ESR1 FOS IFNB1 KMT2A TLR8 IL4 PRF1 DDX5 TNFAIP3 CCL1 FCER1A C3AR1 CSF3 MAP2K2 ABL1 TNFRSF1B FPR2 CEBPB CTSW PPARGC1A IL12B MAVS FCRL2 TLR4 POU2AF1 KLRG1 IL1A TBX21 CTLA4 STAT4 CD34 IL18R1 SLC16A3 NLRC5 PALB2 CCL28 CCL24 CDKN2B NDRG1 NFKBIA CD6 NFATC1 LAMP2 DEFB1 ISG20 TRAT1 KLRK1 NOTCH1 TIRAP IFNAR2 CXCL10 IRAK4 ICAM1 TLR3 TNF LAG3 MME EOMES MARCO IL6 CDH1 PUM1 CD3E PSMB9 PLAU CD8A BRCA2 CLEC4A ITGB2 TLR5 PLCG1 APOE BLK ATG16L1 NF1 PARP1 TMUB2 CDH5 ABCF1 PPARG PSMB10 CREB5 PTGDR2 APP IL5 PNMA1 VSIR PIK3R1 PVR ST6GAL1 ITGA2 ACOD1 IL12RB1 IL9 CD207 RUNX1 ATG5 CXCL12 FN1 TLR10 JAK2 FABP7 FGFR1 MRPL19 IL5RA C3 PECAM1 CCL26 ITGB3 GUSB RB1 GH1 SLAMF6 RAD51 CD3D CCR5 GZMH SELPLG IFNA7 MEF2C COL1A1 TNFRSF18 TICAM2 PGR IL15 TNKS2 TICAM1 DOCK2 CD164 PIK3C2B NOD1 CXCR4 CREB1 SLAMF7 C1QA PTHLH CD55 CCL8 IRAK2 KLRF1 STAT5A MGMT IRF8 OAS3 IL11 DOK2 BCL6 ADAMTS2 CMA1 IL2RA BID MASP2 TCF7 NRAS TNFRSF14 C5 C1S CD8B ZAP70 ENTPD1 C8A RAF1 SELE CD79A STAT3 IDO1 ATG10 CD40 IL17RA CASP8 IL13RA2 CD276 PIK3CD CSF2 CSF3R FCER1G PRKCE ABCB1 CD19 FOXP3 ITGAL FAT1 CD14 COLEC12 SETD2 IL25 FAS RORA C8B TRAF6 KLRB1 APC TNFSF13B LGALS1 GATA3 CAMP CD1E IL26 PCNA BTK CD244 NCR1 TUBB3 ITGA1 CD74 RORC ITGA4 CCL22 IL1RN BMI1 NCF4 OAS2 MMP1 ZEB1 TNFRSF13B IL13RA1 MKI67 MS4A1 TXNIP TAPBP ADA MTOR ITGB1 IL2RB CD247 RIPK2 CD27 IL36R BCL2L1 BST1 IL2RG CD58 CCL3 REL IRF4 CARD9 CCR7 CD44 FCAR TNFRSF4 DDR1 MAPK14 PSMB8 CD3G MAP3K5 KDR FADD SDHA ATF1 CD1C CCL21 IL6R CCND3 CDKN2C

Column: 44356_2025_40_MOESM3_ESM.xlsx-Supplemental_Table_5-Unnamed_10
Genes (669): GZMH C3 LRP1 PAX5 CDK4 SDHA NT5E RORA CAMP ANKRD22 HMGCR MEF2C BRAF MAPK1 IL23R PIK3C2B ATF2 KRT14 RIPK2 TLK2 TNFRSF4 NOD2 FCRL2 MGMT FGFR1 BCL6 ATG16L1 CCR10 CCL16 IL11 IL1R1 TNFAIP3 ADGRE5 TNFRSF11A FCER2 ADORA2A TP63 CD1D CSF1R PLAUR MSR1 TNFRSF18 HBEGF SLC11A1 CD79B IL6 IL26 IL13 STAT1 IL31RA PTGDR2 CXCR2 CD86 ITGAV PIK3C2G CFP BST1 S100B CXCL8 IL12A ICAM1 CD207 DDX5 IFNAR2 VIM IL7 KLRF1 LAMP2 HNF1A CD40LG CCND2 CREBBP IL33R TNFSF12 OLIG2 FYN C1QBP THBD BRCA2 CD27 CASP8 ICOS BIRC5 TBX21 APC TNFRSF1A IL18R1 JAML PPBP VEGFA IL6ST TBC1D10B CMKLR1 CD5 CD3E BCL2 IFIH1 ISG20 STAT5A NOD1 ALCAM PVR MDM4 TAL1 RPS6 CD96 CCR1 HAVCR2 MMP1 IRF1 FAS TNFRSF13B MASP2 ITGB4 FLT3LG IL17A CD70 CXCR1 CASP3 IKBKE CSF1 G6PD ITGB3 IFNGR1 IRF8 LGALS1 PSMB10 IFI35 ISG15 C9 PCNA CD164 MARCO PLA2G1B B2M EPHA5 DOK2 STAT5B MRC1 NDRG1 IL2RG FGFR3 SIGLEC1 MST1R SERPINB2 CEBPB STAT6 NRAS PNOC LTA CASP10 ETS1 COL1A1 IL32 C8B SF3A1 EGR1 NLRP3 EP300 ILF3 SDC4 SIGIRR SLAMF6 IL5 NR1H3 HLA-DRB1 C1QB MMP9 CD40 MCAM CD55 SPIB BCL2L1 CCL19 BID LFNG CARD11 SH2D1A DNAJC14 PSMC4 CD59 CREB5 MX1 RELA CH25H AICDA RAG2 CTSS F13A1 TNFRSF17 TNF IRF2 CD79A AXL IFNA7 C7 CX3CL1 OAS3 TRAF6 IL11RA SLAMF1 CLEC5A CTLA4 TNFSF15 CXCR5 CD48 CSF3 NCF4 MBL2 PIN1 TNFSF4 CCL7 CLDN1 SOCS1 SELL TLR10 IL10RA THY1 PGR MET CCND1 CCL24 C1R CCR6 APOE CTSG IL21R RAD51 TRAF3 LAIR1 GZMB ABCB1 CD99 BAX CD1C HCK COLEC12 ZAP70 OAS2 CD1E OSM IL17F ABCF1 MAP2K4 ABL1 CKLF RAF1 CCL17 IL1A PRF1 IDH1 TBK1 MR1 IFNB1 PPARG PUM1 KLRD1 PNMA1 CEACAM1 NPNT EBI3 IRF3 CD68 CD80 GH1 CLEC7A UBB ITGA2B INPPL1 ITGB1 TOLLIP CSF2RB BTK BST2 CXCL14 IL19 CCRL2 CD200 CCR5 FABP7 ITGA2 RET CD3D IL18RAP KRT8 SERPING1 SAA1 CD34 PRKCE KRT18 FOXP3 GUSB ARG2 STK11 FCGR1A TNFRSF12A FCER1G MAP3K7 TLR2 SRC PIK3CG ESR1 PSMB8 NOS2 HDC IL2RA CD4 CXCR6 CCL8 ATG10 CD163 ICAM3 IL16 FLT3 TREM2 PTGER4 TNFSF13B CYFIP2 CD3G LCN2 LY96 GFAP ELANE CMA1 BCR RELB CD8B PTK2 TRAT1 KRT7 TNFSF8 CDKN2B ATM GZMK PTGS2 CSF2 PSMB9 IL17RB ADAMTS2 IFIT2 CD53 LAP3 HMGB1 PTHLH CCL3 TLR4 LTBR BHLHE40 TGFB1 IL27 IL22RA1 NCAM1 CIITA ERBB4 MS4A2 LGALS3 TNKS2 CCL26 FOS STAT4 PRKCD MAP2K2 TNFRSF11B JAK3 ACVR1 AKT3 IDO1 TLR3 CDKN2C NOTCH1 MAPK11 LCK CXCL13 POLR1G C8A IL12RB2 C4BPA CPA3 KMT2A HSD11B1 ESR2 ATRX CD38 IL22RA2 KIT C1S IRAK4 POLR2A IL13RA1 TLR8 TAP1 ITK PDGFRB OAZ1 THBS1 SOX10 SELE FCER1A ERBB3 CDH5 CCL28 CARD9 CCL20 MUC1 ITGA1 CD6 SMAD2 CD74 IRAK2 RORC GSK3A SPRY2 LBP REL IDH2 NFKB2 FAT1 TAPBP CD19 EPCAM TNFRSF1B NUP62 IL9 IL3 AMBP NLRC5 CLEC4A IL6R CCND3 MTOR TXNIP CD209 DDR1 IGF2R TFRC DMBT1 IL21 CISH DNMT3A SPP1 PARP1 CREB1 CSF3R CCL5 FOXA1 CHUK IL23A TUBB3 DEFB1 CCL14 CD58 TLR6 JAM3 ATG7 ENTPD1 S100A12 TFE3 CD36 PLCG1 TXK TREM1 CD84 IL1R2 AR MME C3AR1 CFI TRIB1 CD180 PIK3CA STK11IP TNFSF13 IL17B NCR3 ITGA5 CD37 NFKB1 TIRAP TLR9 CD276 CFB BCL10 IL5RA TMUB2 DOCK2 ATG5 GATA3 CCL4 NRDE2 ATG12 CYBB PIK3CD CD47 TYMS CCL21 TLR5 CD2 ERCC3 TLR7 IL13RA2 CCR9 IL4 TNFRSF8 C8G IGF1R VSIR IL18 CCL27 BRCA1 CDKN1A LCP1 PDGFC PDCD1LG2 GPI CDH1 CTSW CXCR4 STAT2 CR1L PDCD1 IL34 C6 TNFSF10 FPR2 IKBKG CD22 XCR1 MAP2 BATF CD28 LTK CNP TBP CHEK2 TGFB2 IFNAR1 MASP1 LY86 KLRB1 GSK3B TNFRSF13C MAP2K1 ITGAL TNKS FBXW11 SLC16A1 CYLD CFD MAVS LY9 TICAM1 MAPKAPK2 IL7R CR2 TYROBP S100A9 KMT2D MYC S100A8 CCL1 KDR CX3CR1 EOMES PALB2 CD83 TFEB TERT CALHM6 LAMP1 PDGFRA MAPK8 GZMA CD14 PTEN SETD2 ZEB1 CD247 C5 MAPK3 KDM5C ITGA6 ST6GAL1 NFATC3 LIF TRAF2 HIF1A C1QA TANK AIRE C2 POU2F2 CCL23 MS4A1 IL1RN NFKBIA IL25 CXCL10 ADORA3 NFATC4 PPARGC1A SMARCA4 CXCL12 TP53 COL3A1 APP CCL13 CXCR3 DOK1 S100A10 IDO2 IL12B TICAM2 BMI1 PLAU MRPL19 BLNK IRF5 IL1RAP IRF4 ACOD1 IFNG ERBB2 CCR4 IL2 CD1B CD7 PIP IL15RA CD44 FCAR CCL25 ITGAX ICOSLG LTF IRAK1 PDPN SLAMF7 GBP5 MAP4K2 MERTK LAG3 ICAM4 TNFSF11 TYK2 CLU IKBKB MYD88 HAMP IL1B SMAD3 PTGER2 SELPLG LTB VEGFC LYN PYCARD PTPRC IL22 CCL22 TLR1 ARG1 VCAM1 JAK2 MAP3K5 CCL2 MEFV CCR3 MAPK14 SLC16A3
